Gene lists read by software from the paper's tables and supplementary files (Rummagene). Names were converted to human gene symbols, whatever the organism studied; row order is not kept.

Genes (23): CASKIN1 CTNNA1 DCHS1 DLGAP1 FAT4 GNAI2 GNAI3 IQSEC2 KIRREL1 LHFPL2 LIX1L LSAMP NCK1 NLGN2 PARVA PERP PLPP2 PPFIA1 SHROOM1 SORBS1 SUSD2 SYMPK WNT9A
Column: jkab356.nxml--Human_ortholog
Caption: Drosophila RNAi Screening Center Integrative Ortholog Prediction Tool (DIOPT) scores (Hu et al. 2011; **Table 1**)  Drosophila and human brain tumor-associated adhesion genesCTNNA1137SORBS1CASKIN14LHFPL2PERPDCHS1NCK1FAT4GNAI25GNAI33NLGN2LSAMP9PPFIA1LIX1LSUSD2PARVAKIRREL11211IQSEC2SHROOM18SYMPKDLGAP16WNT9APLPP2

Paper: PMC8728034
